Paper: PMC11379969
Source: Rummagene, which extracts columns of genes from supplementary tables. Genes are given as human symbols even where the study used another organism, and not in the table's order.

Column: 41467_2024_49457_MOESM6_ESM.xlsx-Zhuang_U2OS_probes_xlsx-Target_gene
Genes (127): AFAP1, AFF4, AGAP1, AGO3, AGPS, AHDC1, AKAP11, ALPK2, AMOTL1, ANKH, ANKRD52, ARL10, ASCC3, BRCA2, BSN, BUB3, C14orf132, CBL, CBX5, CDYL2, CEMIP, CENPF, CEP250, CFAP263, CHST3, CKAP5, CNR2, COL5A1, CREBBP, CRTAP, DENND11, DIP2B, DNAJC13, DOP1A, DSEL, DYNC1H1, EGFR, FAF2, FAM184B, FASN, FBN1, FBN2, FYCO1, FZD4, FZD5, GPR107, GTF3C4, HEATR5B, HERC2, IGF2R, IL17RA, ITPR2, JCAD, KIF13B, KLHL9, KPNA4, LMTK2, LRP1, LUZP1, MAN1A2, MCF2L, MED14, MYH10, NHSL2, NKTR, NOTCH2, NRIP1, PAPPA, PHIP, PIK3CA, PLXNA1, PLXNA2, POLQ, PRDM2, PRKCA, PRKDC, PROSER1, PRPF8, PRRC2B, PTPN14, RAB3B, RAD51D, RBM20, RNF152, RNF169, SAMD12, SCUBE3, SIPA1L3, SKP1, SLC35B4, SLC38A1, SLC5A3, SLC7A11, SLC9A2, SMARCA5, SMIM5, SOD2, SPTBN1, SRRM2, SSH1, STARD9, SULT1C2, TASOR2, THBS1, THSD4, TLN1, TMOD2, TNRC6A, TPR, TSPAN3, TSTD2, TTPAL, TUT7, UBR2, UBR5, UMPS, USP24, USP34, USP8, USP9X, UTP25, VPS13D, XDH, XKR5, YIPF4, ZBTB43, ZNF592
